Paper: PMC4768219
Gene lists read by software from the paper's tables and supplementary files (Rummagene). Names were converted to human gene symbols, whatever the organism studied; row order is not kept.

Column: 438_2015_1055_MOESM7_ESM.xls-Table_S2-Table_S2_Genes_in_which_expression_is_modulated_upon_TNFa_treatment
Caption: Supplementary material 7 (XLS 5702 kb)
Genes (185): ABL2 ADAMTS6 ADM ARAP2 ARID5A ARL14 ATF3 AZIN1 BAMBI BCL11A BCL2A1 BCL6 BDKRB1 BDNF BHLHE40 BIRC2 BIRC3 BMP2 BTG1 BTG2 C11orf96 C3orf52 CCL2 CCL20 CCN1 CCNJL CCNL1 CCNL2 CD83 CEP135 CLDN1 CLK1 CSRNP1 CX3CL1 CXCL3 CXCL8 CYP27B1 DOK5 DUSP10 DUSP2 EDN1 EFNA1 EGR1 EGR2 EGR4 EHD1 ELF1 ELOVL7 EPB41L2 ERF ETS1 ETS2 FADD FAM107B FAM169A FAM53C FAT3 FBXL19 FEM1C FOS FOSB FOSL1 GABARAPL1 GADD45A GADD45B GBP2 GCH1 GEM GJB3 H1-1 HES1 HIVEP2 HMGCS1 HMX2 HOXC9 IER2 IER3 IFFO2 IFNGR2 IL1A ING1 INHBA IRF1 JUN JUNB KBTBD2 KCTD11 KDM6B KHDC4 LAMA2 LAMB3 LAYN LBH LIF LRP6 LRP8 LTB MAFF MAP1LC3B MID1IP1 MIDEAS MMP3 MSX1 MYLIP NAB1 NACC2 NAPEPLD NFKB1 NFKBIA NFKBIE NOCT NOG NOL4L NR4A1 NR4A2 NUAK2 NXF1 OLR1 PABPC1L PCDH7 PDGFB PDGFRA PELI1 PIEZO1 PIM3 PLAU PPIF PPP1R15A PPP1R18 PRAG1 PRICKLE1 PROSER2 PTX3 REL RELB RFX7 RGS4 RHOB RIPOR2 RRAD RSRP1 SANBR SAT1 SDC4 SERTAD1 SERTAD4 SGK1 SIX4 SLC12A7 SLC30A1 SMAD7 SNX12 SOD2 SPAG9 SPRY2 SQSTM1 STAT5A SVIL TBX3 TENT5B TENT5C TICAM1 TIFA TIPARP TMCC1 TNF TNFAIP3 TNFRSF10B TNFRSF9 TNIP1 TRAF5 TRIB1 TRIM47 TSHZ3 USP43 WEE1 WWTR1 ZC3H10 ZC3H12A ZFP36 ZNF133 ZNF140 ZNF627 ZNF827 ZSWIM6
